Gene lists read by software from the paper's tables and supplementary files (Rummagene). Names were converted to human gene symbols, whatever the organism studied; row order is not kept.

Genes (100): AUNIP BUB1 BUB1B CAD CCDC138 CCNB2 CCNF CDC25A CDCA4 CDCA5 CENPA CENPF CENPH CEP85 CIP2A CLSPN CPSF6 DAZAP1 DHX9 DLGAP5 DTL ERCC6L ESPL1 EXO1 EXOSC10 FANCD2 GTF3C2 GTSE1 HELLS HJURP HNRNPL HNRNPR HROB ILF3 INCENP KIF11 KIF14 KIF20A KIF23 KIF2C KIFC1 KPNA2 LMNB1 MCM2 MCM3 MCM4 MCM5 MCM6 MIS18A MRTO4 MSH2 MSH6 MYBL2 NASP NCAPH NDC1 NUP62 NUSAP1 OIP5 ORC1 ORC6 PIF1 PLK1 PLK4 POLR2D PPM1G PTBP1 RACGAP1 RAD51 RAD54L RCC1 RFWD3 RRP1B SASS6 SERBP1 SF3B3 SMPD4 SNRNP40 SRSF2 SRSF3 SRSF7 STIL TAF5 TARDBP TDP1 TICRR TIMELESS TONSL TRA2B TRIM28 TTK TUBB UNG WDHD1 WDR62 WRAP73 XRCC2 YTHDF2 ZWILCH ZWINT
Column: mmc2.xlsx-Sheet1-Supplementary_Table_S2_The_RCC2-correlated_genes_and_RCC2-interacted_genes
Caption: Multimedia component 2

Genes (49): AIM2 AURKB BRD7 BUD31 CCDC8 CDC42 CDCA8 CHMP4B CLIP4 CORO1C DEF6 DOCK11 ECT2 EIF2D EMC4 G3BP1 GDI1 H4C6 HDGF HNRNPH1 HNRNPM HTRA4 IFI16 IQGAP1 KCMF1 LRRK2 MAPT NCSTN OBSL1 OTUB2 PAK1IP1 PLEKHA4 PSMC6 PSME3 RAC1 RAN RC3H1 RP1 RRP1B SERBP1 SIRT7 SNRPD1 SNRPD3 SRSF5 VIM WWP2 YBX1 ZBTB38 ZDHHC5
Column: mmc2.xlsx-Sheet1-Unnamed_1
Caption: Multimedia component 2

Paper: PMC9970930
